Paper: PMC8573860
Source: Rummagene, which extracts columns of genes from supplementary tables. Genes are given as human symbols even where the study used another organism, and not in the table's order.

Column: 12876_2021_Article_2001.nxml--Gene_symbol
Caption: IRF1 expression in the CD samples (Fig. 7c), which is consistent with previous findings [**2**]  Transferability study RNA-seq splicing factor raw count fold change of 8 samplesHSPA1ARNF213MOV10HSPA5LSM10
Genes (5): MOV10, HSPA5, LSM10, RNF213, HSPA1A

Column: 12876_2021_2001_MOESM4_ESM.txt--gene_symbol
Caption: related events, 22 protein domain related alterations, 57 posttranslational modification related events (Additional file **4**)  Additional file 4: Table S4. Table for AS related effects on protein function/diversity for the public dataset analysis
Genes (63): PI4KB, RPS6KB2, OAS2, ATP2C2, TRIM22, CNTROB, STING1, ZNF76, HERC4, BIN2, MICALL1, ARHGEF10L, TBXAS1, PHKG2, SCPEP1, RBL2, TBC1D2, NCOR2, BRD8, ZNG1E, NBEAL2, SORBS1, RBM42, PLOD3, HDAC7, CAPRIN2, KATNIP, HAX1, SCNN1A, LRTOMT, TRAF7, VCL, RICTOR, ZNF385A, CSNK1G3, XRCC1, TNFSF12, RMC1, ANKLE2, BSDC1, GRINA, TPRA1, FCF1, RIN2, CDC123, WEE1, ACTR3, TNFRSF25, IMPA1, APOBEC3B, CD37, CIMAP1B, FNBP1, CDK11A, NT5C, DPP9, SETX, KLHL2, PFKFB3, ARHGEF1, MFGE8, TRAF3, FBXL19

Column: 12876_2021_2001_MOESM4_ESM.txt--gene_id
Genes (63): CSNK1G3, CAPRIN2, CNTROB, GRINA, ZNG1E, HAX1, PLOD3, WEE1, TRAF7, SETX, SCPEP1, ARHGEF1, BSDC1, STING1, SCNN1A, ATP2C2, XRCC1, PHKG2, APOBEC3B, VCL, PFKFB3, OAS2, ZNF76, HDAC7, RBL2, TBXAS1, TPRA1, BIN2, TRIM22, CIMAP1B, SORBS1, KLHL2, RPS6KB2, MICALL1, ZNF385A, RICTOR, TNFSF12, CDC123, MFGE8, CDK11A, FBXL19, LRRC51, ARHGEF10L, NT5C, HERC4, ACTR3, ANKLE2, KATNIP, BRD8, NBEAL2, FNBP1, TBC1D2, CD37, PI4KB, RIN2, RMC1, TNFRSF25, RBM42, FCF1, DPP9, TRAF3, IMPA1, NCOR2
